Paper: PMC11263684 (part 1 of 8)
Source: Rummagene, which extracts columns of genes from supplementary tables. Genes are given as human symbols even where the study used another organism, and not in the table's order.

Column: 12276_2024_1259_MOESM2_ESM.xlsx-HCC_main-Naive_Memory_T_cell
Genes (306): ABHD17A, ABI3, ADGRG1, AGTRAP, AHSG, ALB, AMBP, ANKRD37, ANXA1, APMAP, APOA1, APOA2, APOB, APOC1, APOC2, APOC3, APOE, APOH, AREG, ARHGAP15, ARHGAP9, ARID5B, ARL4A, ARL6IP1, ARPC5L, ASB2, ATF3, BBLN, BCAS2, BTG1, BTG2, C1orf162, C3, CANX, CAPG, CARD16, CBLB, CCL3, CCL3L1, CCL4, CCL4L2, CCL5, CCR7, CD27, CD52, CD55, CD69, CD70, CD74, CD81, CD83, CD84, CD8A, CDKN1A, CDKN2A, CEBPD, CEMIP2, CES1, CHST12, CISH, CITED2, CLU, CMC1, CRIP1, CRTAM, CSF1, CST3, CST7, CTLA4, CTSA, CTSB, CTSC, CTSD, CXCR3, CXCR6, CYB5A, DDIT4, DENND2D, DGKZ, DNAJA1, DTHD1, DUSP1, DUSP4, EEF1B2, EFHD2, EGR1, EIF4A3, EOMES, EPHX1, ETV3, F2R, FABP1, FABP5, FAM3C, FASLG, FCGR3A, FCMR, FGA, FGB, FGFBP2, FGG, FLT3LG, FN1, FOS, FOSB, FTH1, FTL, FXYD5, FYN, GADD45B, GADD45G, GAPDH, GATA3, GBP2, GEM, GFOD1, GLIPR1, GLIPR2, GLUL, GNLY, GPR183, GTF2B, GZMA, GZMB, GZMH, GZMK, H3-3B, HLA-DMA, HLA-DPA1, HLA-DPB1, HLA-DQA1, HLA-DQA2, HLA-DQB1, HLA-DRA, HLA-DRB1, HLA-DRB5, HNRNPLL, HOPX, HP, HSP90AB1, HSPA1B, HSPA6, HSPA8, ICOS, IER2, IFITM1, IFITM2, IGF2R, IGFLR1, IKZF3, IL7R, ITGA4, ITGAL, ITM2A, JUN, JUNB, KLF2, KLF6, KLRD1, KLRG1, LAG3, LDHB, LEF1, LGALS1, LGALS3, LIMS1, LITAF, LMNA, LNPEP, LSR, LTB, LYST, MACF1, MAF, MAPRE2, METRNL, MGST1, MS4A6A, MSN, MT-ATP8, MT2A, MYADM, MYL12A, NCF1, NFATC2, NFKBIA, NKG7, NOSIP, NR4A1, ORM1, OXNAD1, PARK7, PCED1B, PDCD1, PECAM1, PGAM1, PLEK, PLP2, PNP, PPP1R10, PPP1R15A, PRDM1, PRDX2, PRF1, PRKCH, PSAP, PTGER2, PTMS, PTPN11, PTPN6, PTPN7, PTPRC, PYHIN1, RAB27A, RALGDS, RARRES2, RBP4, RBPJ, RGCC, RGS1, RGS16, RGS2, RHOB, RNF19A, RNF213, RPL32, RPL34, RPL36, RPL36A, RPL38, RPL39, RPL41, RPL9, RPS12, RPS20, RPS27A, RPS29, RPS3A, RPS5, RPS8, S100A10, S100A11, S100A4, S100A6, SCML4, SELENOP, SERPINA1, SERPING1, SH2D1A, SIRPG, SLA, SLAMF1, SLC2A3, SNAP47, SNX9, SOCS1, SOCS3, SORBS3, SPON2, SQSTM1, STMN1, STX11, SUSD3, SYNE1, SYNE2, SYTL3, TAGAP, TAGLN2, TAMALIN, TCF7, TF, TIGIT, TMEM123, TMEM176B, TNF, TNFRSF1B, TNFRSF9, TNFSF9, TOX, TOX2, TPT1, TRADD, TRAT1, TSC22D3, TTR, TUBA1A, TUBB2A, TUBB4B, TXNIP, TYROBP, UBE2F, UBE2S, VIM, VTN, WDR1, WNK1, XBP1, XCL1, YPEL5, ZBTB38, ZC3H12A, ZEB2, ZFP36, ZFP36L1, ZFP36L2, ZNF683

Column: 12276_2024_1259_MOESM2_ESM.xlsx-HCC_main-Activated_T_cell
Genes (286): ABRACL, ACTB, ACTG1, ADGRE5, AHSG, ALB, AMBP, AMD1, ANKRD37, ANXA2, AP2S1, APOA1, APOA2, APOB, APOC1, APOC2, APOC3, APOE, APOH, AREG, ARF4, ARID5A, ARID5B, ARL4D, ATF3, ATP5MC3, ATP5MF, ATP6V0C, BCAS2, BCL3, BRD2, BST2, BTG1, BTG2, BTG3, C12orf75, C3, CANX, CCL3L1, CCL4, CCL4L2, CCND3, CD44, CD52, CD63, CD69, CD83, CDKN1A, CES1, CISD3, CISH, CITED2, CKS2, CLIC1, CLU, COA3, COX5A, COX6A1, COX6C, COXFA4, CREM, CRIP1, CRTAM, CSF1, CSRNP1, CST3, CST7, CTSA, CTSB, CTSD, CTSW, CXCR4, CYB5A, CYCS, DBI, DDIT3, DDIT4, DDX24, DDX3X, DEDD2, DNAJA1, DNAJB1, DSTN, DUSP1, DUSP2, DUSP4, DUSP5, EFHD2, EGR1, EIF1, EIF4A1, EIF4A2, EIF4A3, EIF5, EMP3, EPHX1, ERF, EZR, FABP1, FAM177A1, FAM53C, FCGR3A, FGA, FGB, FGFBP2, FGG, FLNA, FLT3LG, FN1, FOS, FOSB, FTL, FUS, GADD45A, GLA, GNG5, GNLY, GPR183, GSTK1, GTF2B, GZMB, GZMH, GZMK, H2AX, H3-3B, HERPUD1, HMGN2, HOPX, HP, HSP90AA1, HSP90AB1, HSPA1A, HSPA1B, HSPA5, HSPA8, HSPD1, HSPE1, HSPH1, ID1, IDS, IER2, IER5, IER5L, IFI6, IFITM2, IFITM3, IFNG, IFRD1, IL7R, IRF1, ITGB1, ITGB7, JMJD6, JUN, JUNB, JUND, KLF2, KLF6, KLRB1, KLRD1, KPNA2, KRTCAP2, LDHA, LDHB, LEPROTL1, LGALS1, LGALS3, LMNA, LTB, LY6E, MARCKSL1, MCL1, METRNL, MIDN, MT-ATP8, MT2A, MYADM, MYL12A, MYL6, MYLIP, NCR3, NDUFB2, NDUFB3, NDUFB7, NDUFC2, NEU1, NFKBIA, NKG7, NME2, NR4A1, NR4A2, NR4A3, OAZ1, ODC1, ORM1, PFN1, PIM3, PLK3, PMAIP1, PNRC1, PPIA, PPIB, PPP1CA, PPP1R15A, PPP1R2, PRDX2, PRELID1, PRF1, PSAP, PTGER2, RARRES2, RBM38, RBP4, RGCC, RGS1, RGS2, RHOB, RIPOR2, RPL22L1, S100A10, S100A11, S100A4, S100A6, SARAF, SAT1, SBDS, SDCBP, SELENOK, SELENOP, SERPINA1, SERPINH1, SERTAD1, SH2D1A, SH3BGRL3, SLC2A3, SLC7A5, SOCS1, SOCS3, SPON2, SQSTM1, SRGN, SRRT, SRSF2, SRSF7, STK17A, SYTL3, TAGAP, TALDO1, TENT5C, TF, TIMP1, TLE5, TMEM123, TMEM14C, TMSB10, TNFAIP3, TNFSF9, TSC22D3, TSPO, TSPYL2, TTR, TUBA1A, TUBA1C, TUBA4A, TUBB, TUBB2A, TUBB4B, TXN, TYROBP, UBB, UBC, UBE2S, UCP2, UQCRQ, VPS37B, VTN, XCL1, XCL2, YPEL5, ZC3H12A, ZFAND2A, ZFAND5, ZFP36, ZFP36L2, ZNF331, ZNF683

Column: 12276_2024_1259_MOESM2_ESM.xlsx-HCC_main-Effector_T_cell
Genes (553): A1BG, ABHD17A, ABI3, ACAP1, ACP5, ADAM8, ADD3, ADGRG1, ADGRG5, ADRB2, AHNAK, AHR, AHSG, ALDOA, ALOX5AP, AMBP, ANXA1, ANXA4, APMAP, APOA1, APOB, APOC1, APOC2, APOH, AQP3, AREG, ARHGAP18, ARHGAP9, ARID5A, ARID5B, ARL4C, ARL5A, ARPC2, ARPC5, ARRB2, ASB2, ASCL2, ASXL2, ATF3, ATP6V0E2, B2M, BCAS2, BCL2, BCL3, BIN2, BPGM, BTG1, BTG2, C11orf21, C12orf75, C1orf162, C1orf21, C3, CACYBP, CALM1, CALM2, CALM3, CAMK4, CAPG, CAPN2, CAPNS1, CAST, CBLB, CCDC88C, CCL3, CCL3L1, CCL4L2, CCND2, CCND3, CCNI, CD2, CD247, CD27, CD28, CD300A, CD320, CD38, CD3G, CD44, CD47, CD52, CD69, CD7, CD70, CD74, CD82, CD83, CD96, CD99, CDC25B, CDC42EP3, CDC42SE1, CDKN1A, CDKN2A, CDKN2D, CEBPD, CEMIP2, CEP78, CHCHD10, CITED2, CKLF, CKS2, CLDND1, CLEC2B, CLIC3, CLU, CMC1, CMTM7, CNN2, CORO1B, COTL1, CREM, CRIP1, CRTAM, CSF1, CSRNP1, CST7, CTLA4, CTSA, CTSB, CTSW, CTSZ, CX3CR1, CXCR3, CXCR4, CXCR6, CYB5A, CYBA, CYCS, DBI, DDX24, DDX3X, DGKA, DHRS7, DNAJA1, DNPH1, DOCK8, DOK2, DSTN, DUSP1, DUSP2, DUSP4, DUSP5, DUSP6, DUSP8, EBP, EEIG1, EFHD2, EGR1, EIF4A3, EIF5, ELF1, EML4, EMP3, ERP29, ETFB, EVL, EZR, FABP1, FABP5, FAM117A, FAM177A1, FAM3C, FBXW5, FCGR3A, FCRL6, FGA, FGB, FGFBP2, FGG, FGL2, FGR, FKBP1A, FLNA, FLOT1, FN1, FOS, FOSB, FOXO1, FYB1, G3BP2, GAB3, GADD45B, GADD45G, GALM, GAPDH, GCHFR, GEM, GFOD1, GIMAP7, GNAS, GNG2, GNLY, GPR171, GPR183, GPRIN3, GPX4, GRAMD1A, GSPT1, GSTP1, GTF2B, GYG1, GYPC, GZMB, GZMH, GZMK, GZMM, H1-10, HIF1A, HINT1, HLA-C, HLA-DMA, HLA-DMB, HLA-DQA1, HLA-DQB1, HLA-DRA, HLA-DRB1, HLA-DRB5, HMGN3, HNRNPLL, HNRNPU, HOPX, HSP90AB1, HSPA6, HSPD1, HSPH1, ICAM2, ICOS, ID3, IER5L, IFITM1, IFITM2, IGFLR1, IKZF3, IL16, IL2RB, IL6ST, IL7R, INPP4B, IPCEF1, IQGAP2, ISG15, ITGAL, ITGB1, ITGB2, ITGB7, ITM2A, ITM2C, JAML, JAZF1, JUN, JUNB, JUND, KDM6B, KLF13, KLF2, KLF3, KLRB1, KLRC4, KLRD1, KLRF1, KLRG1, KLRK1, KMT2A, LAG3, LAIR1, LAIR2, LASP1, LBH, LCP2, LEPROTL1, LGALS1, LGALS3, LIMS1, LITAF, LPAR6, LTB, LYAR, LYST, MAF, MATK, MBP, MCL1, MED30, METRNL, MIEN1, MIF, MMP24OS, MOB2, MRPL10, MT-ND4, MTPN, MTSS1, MYBL1, MYL12A, MYO1F, MYO1G, NACA, NAF1, NAMPT, NASP, NBL1, NCF1, NCK2, NCOR2, NDUFA12, NDUFB7, NDUFS5, NEDD9, NELFCD, NFKB1, NFKB2, NFKBID, NFKBIZ, NHERF1, NKG7, NR4A1, NR4A2, NR4A3, OCIAD2, ORAI1, ORM1, OSTF1, OXNAD1, P2RY10, P2RY8, PABPC1, PAG1, PARVG, PATL2, PAXX, PCED1B, PDCD1, PDCD4, PDE4B, PDE7A, PEBP1, PECAM1, PFN1, PGK1, PHACTR2, PHLDA1, PHTF2, PIM2, PIM3, PKM, PLAC8, PLEK, PLEKHA1, PLEKHO1, PLP2, PPP1CA, PPP1R10, PPP1R14B, PPP1R16B, PPP1R2, PPP2R5C, PPP3CC, PRDX1, PRF1, PRKCB, PRMT2, PRMT9, PROK2, PRR5, PRSS23, PSME2, PSTPIP1, PTGER2, PTP4A2, PTPN11, PTPN18, PTPN4, PTPN7, PTTG1, PXN, PYHIN1, RAB29, RAB9A, RAP1B, RAP2A, RAP2B, RAPGEF6, RARRES2, RASA3, RASAL3, RASGRP2, RASSF1, RBM38, RBP4, RBPJ, RCAN3, RELB, RGCC, RGL4, RGS1, RGS10, RGS19, RGS2, RHOB, RHOH, RIPOR2, RNF19A, RORA, RPL14, RPL21, RPL26, RPL3, RPL7, RPLP1, RPS14, RPS26, RPS3, RPS3A, RPS4X, S100A10, S100A11, S100A4, S100A6, S1PR1, S1PR4, S1PR5, SAMD3, SAMSN1, SARAF, SAT1, SCP2, SDCBP, SELENOH, SELENOP, SELPLG, SEPTIN1, SERPINA1, SERPINB6, SFMBT2, SFPQ, SGK1, SH2D1A, SH3BGRL3, SH3BP5, SIRPG, SIT1, SLA, SLAMF1, SLC15A4, SLC2A3, SLC7A5, SLF1, SMARCA2, SNAP47, SNX9, SOCS1, SOCS3, SORL1, SPATS2L, SPN, SPON2, SPTAN1, SQSTM1, SRGN, SRPK2, SRRT, SRSF7, SSBP3, SSBP4, STAT1, STING1, STK17A, STK17B, STK38, STMN1, SUN2, SUPT4H1, SURF4, SUSD3, SYNE1, SYNGR1, SYNRG, SYPL1, SYTL1, TAGAP, TAGLN2, TBCA, TBCD, TBX21, TC2N, TCF7, TENT5C, TES, TESPA1, TF, TFDP2, TGFB1, TGFBR2, TGFBR3, TIGIT, TLE5, TMBIM1, TMEM14C, TMEM238, TMPO, TMSB10, TNF, TNFAIP3, TNFRSF9, TNFSF10, TNFSF14, TNFSF9, TOB1, TOX, TOX2, TPI1, TPST2, TRAF1, TRAF5, TRAPPC2B, TRAT1, TSC22D3, TSPAN2, TSPAN32, TSPYL2, TSTD1, TTC16, TTC38, TXNIP, TYMP, UAP1, UBALD2, UBASH3A, UBC, UBE2F, UBE2S, UCP2, UPP1, VAMP2, VCL, VEGFB, VIM, VTN, WIPF1, WNK1, XBP1, XCL1, XCL2, YPEL5, YWHAQ, ZEB2, ZFAND5, ZFP36, ZFP36L1, ZFP36L2, ZNF331, ZNRF1

Column: 12276_2024_1259_MOESM2_ESM.xlsx-HCC_main-Precursor_exhausted_T_cell
Genes (300): ACAP1, ACP5, ACTG1, ADRB2, AHNAK, AHSG, AIP, ALB, ALOX5AP, AMBP, ANKRD37, ANXA1, APOA1, APOA2, APOB, APOBEC3C, APOBEC3G, APOC1, APOC2, APOC3, APOE, APOH, AQP3, AREG, ARHGAP9, ARHGDIB, ARL4A, ARPC5L, ASB2, ATF3, ATP5F1E, ATP5IF1, BAG3, BHLHE40, BIRC3, BTG2, C1orf162, C3, CAPG, CAPZB, CASP4, CAST, CCL3, CCL3L1, CCL4, CCL4L2, CCL5, CD2, CD27, CD3D, CD3E, CD55, CD69, CD74, CD81, CD83, CD8A, CD8B, CDC42EP3, CDKN1A, CDKN2A, CDKN2D, CEBPD, CES1, CITED2, CLDND1, CLIC1, CLU, CMC1, CNN2, CORO1A, CORO1B, COTL1, CSK, CST3, CST7, CTLA4, CTSB, CTSC, CXCR3, CXCR6, CYB5A, DDIT4, DENND2D, DNAJA1, DNAJB1, DSTN, DUSP1, DUSP4, EFHD2, EGR1, EIF4A3, EMP3, EOMES, EPHX1, EVL, FABP1, FABP5, FCGR3A, FGA, FGB, FGFBP2, FGG, FLNA, FLT3LG, FN1, FOS, FOSB, FOSL2, FTH1, FTL, FUS, FYB1, GADD45B, GC, GIMAP4, GIMAP5, GIMAP7, GLUL, GMFG, GNLY, GYPC, GZMA, GZMB, GZMK, H2AZ1, H4C3, HAVCR2, HCST, HLA-DMA, HLA-DMB, HLA-DPA1, HLA-DPB1, HLA-DQA1, HLA-DQA2, HLA-DQB1, HLA-DRA, HLA-DRB1, HLA-DRB5, HNRNPLL, HOPX, HP, HSP90AA1, HSP90AB1, HSPA1A, HSPA1B, HSPA5, HSPA6, HSPA8, HSPB1, HSPD1, HSPE1, HSPH1, ICAM1, IDH2, IER2, IER3, IER5, IER5L, IFI27L2, IFI30, IFITM2, IFITM3, IL16, IL32, IL7R, INSIG1, ITGB1, ITGB2, ITM2A, ITM2C, JUN, JUNB, KDM6B, KLF2, KLF3, KLF6, KLRB1, KLRD1, LAG3, LAT, LCK, LGALS1, LIMD2, LIME1, LMNA, LSP1, LTB, LYST, MARCKSL1, MGST1, MYADM, MYBL1, NCOR2, NCR3, NFKB1, NFKBIA, NFKBIZ, NR4A1, NR4A2, ORM1, PARK7, PARVG, PCED1B, PDCD1, PFN1, PHLDA1, PLAAT4, PLAC8, PLIN2, PLK3, PPP1R15A, PRDX2, PRNP, PSMB10, PSMB8, PSMB9, PSME1, PSME2, PTGER2, PTPN6, PTPN7, PTPRCAP, PYHIN1, RAC2, RARRES2, RASAL3, RBP4, REL, RGCC, RGS1, RHOB, RIPOR2, RORA, S100A10, S100A4, SASH3, SAT1, SELENOP, SEPTIN1, SERPINA1, SERPINA3, SERPING1, SERPINH1, SERTAD1, SH2D1A, SIRPG, SIT1, SLC2A3, SNAP47, SOCS3, SOD2, SPON2, SQSTM1, STMN1, SUB1, SYNE2, TAGLN2, TBC1D10C, TF, TGFB1, TIGIT, TIMP1, TMEM123, TMEM176B, TMSB4X, TNF, TNFAIP3, TNFRSF14, TNFRSF9, TOB1, TOX, TOX2, TRAT1, TSC22D3, TTR, TUBA1A, TUBA1B, TUBA1C, TUBB, TUBB2A, TUBB4B, TXNIP, TYROBP, UBE2L6, UBE2S, UPP1, VIM, VTN, WAS, XBP1, XCL1, YPEL3, YWHAB, YWHAQ, ZC3H12A, ZFAND2A, ZFP36, ZFP36L2, ZNF683

Column: 12276_2024_1259_MOESM2_ESM.xlsx-HCC_main-Exhausted_T_cell
Genes (557): ABCG1, ACAA2, ACTN4, ADGRG1, ADRB2, ADSS2, AGFG1, AGTRAP, AHI1, AHNAK, AHSG, AIP, AKAP5, AMBP, AMIGO2, ANXA1, ANXA2, ANXA2R, AOAH, APOA2, APOB, APOC1, APOC2, APOC3, APOE, APOH, AQP3, ARHGAP9, ARHGDIB, ARID5A, ARID5B, ARL3, ARL4A, ARL4C, ARL6IP1, ARMH1, ARRB2, ASB2, ASXL2, ATP2B1, ATP5MC2, ATP6V1G1, B3GNT2, BACC1, BAG3, BATF, BBLN, BCL2L11, BHLHE40, BIN2, BMERB1, BST2, BTG1, BTLA, C12orf75, C3, CALM1, CALM3, CAMK1, CAPG, CAST, CBLB, CCL3, CCL3L1, CCL4, CCL4L2, CCNH, CCNI, CD200, CD27, CD28, CD2BP2, CD300A, CD3D, CD47, CD52, CD53, CD55, CD59, CD69, CD7, CD70, CD82, CD83, CD84, CD8A, CD8B, CDC42, CDC42EP3, CDKN1A, CDKN2A, CDKN2D, CEBPB, CEBPD, CES1, CHKB, CHMP1B, CISH, CLEC2B, CLIC3, CLNS1A, CLU, CNN2, CNOT6L, CNPY3, COTL1, CREM, CRIM1, CRIP1, CRTAM, CRYBG1, CSF1, CSK, CSNK2B, CSRNP1, CST3, CSTB, CTLA4, CTSD, CXCL13, CXCR3, CXCR6, CYB5A, CYBA, DDIT4, DEDD2, DENND2D, DGKH, DGKZ, DHRS7, DNAJB1, DNMT3A, DNPH1, DSTN, DTHD1, DUSP1, DUSP16, DUSP4, DUSP5, DUSP6, EEF2, EEIG2, EFHD2, EGLN1, EGR1, EGR2, EIF4A3, EIF5, ELMO1, EMB, EML4, EMP3, ENTPD1, EOMES, ERN1, ETV1, ETV3, FABP1, FABP5, FAF1, FAM107B, FAM177A1, FAM3C, FAM53C, FASLG, FCGR3A, FCMR, FCRL3, FCRL6, FGFBP2, FGG, FKBP11, FKBP1A, FLNA, FLOT1, FLT3LG, FOSB, FRYL, FTH1, FTL, FUT8, FYN, GADD45B, GADD45G, GALM, GAPDH, GBP2, GEM, GFOD1, GIMAP1, GIMAP4, GIMAP5, GIMAP7, GLIPR1, GLIPR2, GLUD1, GLUL, GMDS, GNAS, GNG4, GNLY, GPR137B, GPR18, GPR183, GTF3C1, GYG1, GZMA, GZMB, GZMH, GZMK, GZMM, H1-3, H2AX, H4C3, HAVCR2, HDAC7, HEBP2, HERPUD1, HIF1A, HLA-DMA, HMCES, HMGA1, HMGB2, HMOX1, HNRNPA1, HNRNPK, HNRNPLL, HP, HSP90AB1, HSPA1A, HSPA9, HSPB1, HSPE1, ICAM1, ICOS, ID2, ID3, IDH2, IDS, IER2, IFI30, IFITM1, IFITM2, IFITM3, IFNGR1, IGFLR1, IL16, IL21R, IL2RB, IL32, IL6ST, IL7R, INPP4B, INSIG1, IPCEF1, IQGAP2, IRF1, IRF4, ISG20, ITGA4, ITM2A, ITM2B, ITM2C, ITPKB, JAML, JARID2, JMJD4, JPT1, JUND, KCNA3, KIR2DL4, KLF13, KLF2, KLF3, KLRB1, KLRD1, KLRG1, KRT86, LAG3, LAMP1, LBH, LCP1, LCP2, LGALS1, LIMD2, LIME1, LIMS1, LMNA, LTB, LUC7L2, LYAR, LYST, MAF, MAP1LC3A, MAP2K3, MAPRE2, MARCKSL1, MATK, MBD2, MBP, MCUB, METRNL, MGAT4A, MGST3, MPG, MRPL3, MS4A6A, MT-ATP6, MT-ATP8, MT-CO1, MT-CO2, MT-CO3, MT-CYB, MT-ND1, MT-ND2, MT-ND4, MT-ND4L, MT-ND5, MT-ND6, MT2A, MYADM, MYBL1, MYL12A, MYL12B, MYL6, MYLIP, MYO1E, NAB1, NAB2, NBL1, NCF1, NCOR2, NCR3, NDFIP1, NDFIP2, NEDD9, NEU1, NFATC1, NFATC2, NFIL3, NFKBIA, NFKBID, NHERF1, NIN, NMB, NR3C1, NR4A2, ORM1, ORMDL3, OSBPL3, OSTF1, P2RY8, PAG1, PAM, PARK7, PARP8, PCED1B, PDCD1, PDCD4, PDE4B, PEBP1, PFDN5, PFN1, PGAM1, PGGHG, PHB2, PHLDA1, PHTF2, PIK3R1, PIM3, PKM, PLAAT4, PLEK, PLEKHO1, PLP2, PLPP1, PMF1, PNP, PON2, PPM1M, PPP1CC, PPP1R15A, PPP1R16B, PPP1R2, PPP2R5C, PRDM1, PRKCA, PRKCH, PSTPIP1, PTGDR, PTGER2, PTMS, PTPN11, PTPN4, PTPN6, PTPN7, PTPRCAP, PYHIN1, RAB11B, RAB11FIP1, RAB27A, RAD21, RALGAPA1, RALGDS, RANBP1, RAP1B, RARRES2, RASSF5, RBP4, RBPJ, RDH10, RGCC, RGS1, RGS10, RGS19, RGS2, RGS3, RHBDD2, RHOB, RHOH, RILPL2, RIN3, RIPOR2, RNF115, RNF149, RNF19A, RORA, RPL12, RPL14, RPL15, RPL27A, RPL28, RPS10, RPS20, RPS3A, S100A10, S100A11, S100A4, S100A6, S100PBP, SAMD3, SAMHD1, SARDH, SAT1, SDCBP, SELENOH, SELENOK, SELENOP, SELPLG, SEM1, SERPINB1, SFMBT2, SFXN1, SGK1, SH2D2A, SH3BP5, SH3KBP1, SIAH2, SIRPG, SLA, SLC2A8, SMG1, SMIM10L1, SNAP47, SNTB1, SNX9, SOD1, SOD2, SON, SPOCK2, SPON2, SPRY2, SPTAN1, SRGN, SRRT, STAT3, STIP1, STK38, STOM, STT3B, STX11, SYNE2, SYNGR2, SYTL1, TAGAP, TAGLN2, TBC1D4, TBX21, TC2N, TESPA1, TGFB1, TGIF1, TIGIT, TIMMDC1, TIMP1, TLE5, TMEM123, TMEM70, TMSB10, TMSB4X, TNF, TNFRSF1B, TNFRSF9, TNFSF14, TNFSF9, TOB1, TOX, TOX2, TP53INP1, TPI1, TRAF1, TRAF5, TRAT1, TRIM22, TRIM69, TRIM8, TRPS1, TSC22D1, TSC22D3, TSPAN17, TSPYL2, TTN, TTR, TUBA1A, TUBA1B, TUBA1C, TUBB2A, TUBB4B, TXN, TXNIP, TYROBP, UBC, UBE2F, UBE2S, UGCG, UPP1, USP11, VCAM1, VIM, VOPP1, VTN, WARS1, WDR83OS, WHRN, WNK1, XBP1, XCL1, XCL2, ZBED2, ZBTB1, ZBTB38, ZEB2, ZFP36L1, ZFP36L2, ZNF331, ZNF580, ZNF683

Column: 12276_2024_1259_MOESM2_ESM.xlsx-HCC_main-Proliferating_T_cell
Genes (1211): ABI3, ABRACL, ACAA2, ACAT2, ACOT7, ACTB, ACTG1, ACTL6A, ACTR3, ACYP1, ADK, ADRB2, ADSL, AGFG1, AHCY, AHI1, AHNAK, AIF1, AIP, AK2, AKR7A2, AKT1, ALYREF, ANAPC11, ANAPC15, ANAPC5, ANKRD35, ANLN, ANP32A, ANP32B, ANP32E, ANXA1, ANXA2, ANXA5, AP1M1, AP1S1, AP2S1, APOA1, APOBEC3C, APOBEC3G, APOBEC3H, APOE, APOH, ARF5, ARHGAP11A, ARHGAP19, ARHGDIA, ARHGDIB, ARHGEF39, ARL4C, ARL6IP1, ARL6IP4, ARL6IP6, ARPC1B, ARPC2, ARPC4, ARPC5, ARPC5L, ASF1B, ASPM, ATAD2, ATAD5, ATG3, ATP1B3, ATP2A3, ATP5F1A, ATP5F1B, ATP5F1C, ATP5F1D, ATP5IF1, ATP5MC1, ATP5MC2, ATP5MC3, ATP5MF, ATP5MG, ATP5MJ, ATP5PB, ATP5PD, ATP5PF, ATP5PO, AURKA, AURKB, B2M, BACC1, BANF1, BARD1, BATF, BAZ1B, BCL2L12, BCLAF1, BIRC5, BLM, BLOC1S1, BOLA3, BRCA1, BRCA2, BRD2, BRI3BP, BRIP1, BRK1, BTG1, BTG2, BTG3, BUB1, BUB1B, BUB3, BUD31, BZW2, C12orf57, C12orf75, C1QBP, C1orf35, C21orf58, C9orf40, CACYBP, CALM2, CALM3, CALR, CAP1, CAPZB, CARHSP1, CASP8AP2, CBX1, CBX3, CBX5, CCDC124, CCDC167, CCDC18, CCDC28B, CCDC34, CCL3, CCL5, CCNA2, CCNB1, CCNB2, CCNE2, CCT2, CCT3, CCT4, CCT5, CCT6A, CCT7, CCT8, CD2, CD37, CD38, CD3E, CD48, CD52, CD69, CD70, CD74, CDC20, CDC25B, CDC45, CDC6, CDCA2, CDCA3, CDCA4, CDCA5, CDCA7, CDCA7L, CDCA8, CDK1, CDK2, CDK2AP2, CDK4, CDK5RAP2, CDKN2A, CDKN2C, CDKN3, CDT1, CENPA, CENPE, CENPF, CENPH, CENPK, CENPL, CENPM, CENPN, CENPP, CENPU, CENPW, CENPX, CEP15, CEP152, CEP55, CEP57, CFL1, CHAF1A, CHAF1B, CHCHD1, CHCHD2, CHEK1, CHTF18, CIAO2A, CIP2A, CIRBP, CISD2, CKAP2, CKAP2L, CKAP5, CKS1B, CKS2, CLIC1, CLIC3, CLN6, CLSPN, CLTA, CMC2, CNBP, CNN2, CNTRL, COA6, COMMD4, COMMD6, COMTD1, COPE, COPRS, COPS3, CORO1A, COTL1, COX5A, COX6A1, COX6B1, COX6C, COX8A, COXFA4, CPSF6, CREBZF, CRIP1, CSE1L, CSNK2B, CSRP1, CST7, CTCF, CTLA4, CTNNAL1, CXCL13, CXCR3, CYB5B, CYC1, DAZAP1, DBF4, DBI, DBNL, DCAF7, DCK, DCP2, DCPS, DCTN2, DCTN3, DCTPP1, DCXR, DDB2, DDX11, DDX24, DDX39A, DDX39B, DDX46, DDX5, DEK, DEPDC1, DEPDC1B, DESI2, DHFR, DHRS4L2, DHX15, DHX9, DIAPH3, DLGAP5, DNAJB1, DNAJC15, DNAJC8, DNAJC9, DNMT1, DNPH1, DONSON, DPM2, DSCC1, DSN1, DTL, DTYMK, DUSP1, DUSP2, DUSP23, DUSP4, DUSP6, DUT, DYNC2I2, DYNLL1, E2F1, E2F8, EBNA1BP2, EBP, ECI1, ECT2, EEF1A1, EEF1E1, EGR1, EID1, EIF1, EIF3A, EIF3B, EIF3G, EIF3I, EIF4A1, EIF4EBP1, EIF4G1, EIF4H, EIF5A, ELAVL1, ELOC, ELP5, EMC9, ENO1, ENSA, ENTPD1, ERH, ERN1, ESCO2, EWSR1, EXOSC8, EXOSC9, EZH2, EZR, FABP5, FAF1, FAM111A, FAM111B, FAM177A1, FANCD2, FANCG, FANCI, FANCL, FAU, FBXO5, FCRL6, FDFT1, FDPS, FEN1, FGFBP2, FH, FIBP, FKBP1A, FKBP3, FKBP5, FN3KRP, FOS, FOSB, FOXM1, FTH1, FTL, FUBP1, FUNDC2, FXYD5, GADD45B, GALM, GAPDH, GBP1, GDI2, GEM, GET3, GGCT, GGH, GIMAP7, GINS2, GINS4, GLRX3, GLRX5, GMNN, GMPPB, GMPS, GNAI2, GNAS, GNB2, GNG5, GNLY, GPAA1, GPI, GSTK1, GSTO1, GSTP1, GTF2A2, GTF3C5, GTF3C6, GTSE1, GUSB, GZMA, GZMK, GZMM, H1-10, H1-2, H1-3, H1-4, H1-5, H2AC11, H2AC12, H2AC16, H2AC20, H2AC21, H2AC4, H2AC6, H2AC8, H2AX, H2AZ1, H2AZ2, H2BC11, H2BC15, H2BC18, H2BC9, H3-3A, H3-3B, H3C10, H3C2, H3C3, H3C4, H3C7, H3C8, H4C3, H4C4, H4C6, HACD3, HADH, HADHA, HAT1, HAUS1, HAUS2, HAUS4, HAUS8, HCST, HDAC1, HDAC2, HDGF, HELLS, HINT2, HIRIP3, HJURP, HLA-DMA, HLA-DPA1, HLA-DQB1, HLA-DRA, HLA-DRB1, HLA-DRB5, HLA-E, HLTF, HMGA1, HMGB1, HMGB2, HMGB3, HMGN1, HMGN2, HMGN3, HMGXB4, HMMR, HNRNPA0, HNRNPA1, HNRNPA2B1, HNRNPA3, HNRNPAB, HNRNPC, HNRNPD, HNRNPDL, HNRNPF, HNRNPH1, HNRNPK, HNRNPL, HNRNPM, HNRNPR, HNRNPU, HNRNPUL1, HNRNPUL2, HOPX, HP, HP1BP3, HPRT1, HSBP1, HSD17B10, HSP90B1, HSPA1A, HSPA1B, HSPA4, HSPD1, IDH2, IER2, IER3IP1, IFI16, IFI27L1, IFI27L2, IFI6, IFITM1, IFITM2, IFT25, IL32, IL7R, ILF2, ILF3, IMPDH2, INAFM1, INCENP, ITGAE, ITGB1BP1, ITGB3BP, ITM2A, ITM2B, ITM2C, JPT1, JUN, JUNB, JUND, KHDRBS1, KHSRP, KIF11, KIF14, KIF15, KIF18A, KIF18B, KIF20A, KIF20B, KIF22, KIF23, KIF2A, KIF2C, KIF4A, KIFC1, KLF2, KLF3, KLRD1, KNL1, KNSTRN, KPNA2, KPNB1, LAGE3, LBR, LCP1, LDHA, LDHB, LIG1, LMNA, LMNB1, LMNB2, LRR1, LRRC45, LRRFIP1, LSM2, LSM3, LSM4, LSM5, LSM6, LSM7, LSP1, LTB, LUC7L2, LY6E, MACROH2A1, MAD2L1, MAD2L2, MAGOH, MAGOHB, MANF, MAP4K1, MASTL, MATK, MAZ, MBD2, MBD3, MCM10, MCM2, MCM3, MCM4, MCM5, MCM6, MCM7, MCMBP, MCUR1, MDH1, MEA1, MELK, MIF, MIS18A, MIS18BP1, MKI67, MLEC, MLH1, MMADHC, MND1, MPC2, MPDU1, MPST, MRPL11, MRPL12, MRPL13, MRPL16, MRPL17, MRPL27, MRPL28, MRPL36, MRPL37, MRPL51, MRPL52, MRPL54, MRPS11, MRPS12, MRPS15, MRPS16, MRPS24, MRPS26, MRPS34, MSH2, MSH6, MT-ATP6, MT-CO1, MT-CO2, MT-CO3, MT-CYB, MT-ND1, MT-ND2, MT-ND3, MT-ND4, MT-ND4L, MT1E, MT2A, MTCH2, MTF2, MTFR2, MTHFD1, MTHFD2, MXD3, MYADM, MYBL2, MYH9, MYL6, MYL6B, MZT1, MZT2A, MZT2B, NAA38, NABP2, NACA, NAP1L1, NAP1L4, NASP, NCAPD2, NCAPD3, NCAPG, NCAPG2, NCAPH, NCAPH2, NDC1, NDC80, NDUFA11, NDUFA12, NDUFA13, NDUFA2, NDUFA6, NDUFA7, NDUFAB1, NDUFB11, NDUFB2, NDUFB3, NDUFB4, NDUFB6, NDUFB8, NDUFC2, NDUFS3, NDUFS6, NDUFS8, NDUFV2, NEIL3, NEK2, NELFCD, NELFE, NENF, NEU1, NFATC2IP, NFKBIA, NHP2, NME1, NME2, NME3, NOLC1, NONO, NOP10, NOP53, NOP56, NOP58, NPM1, NR4A1, NRGN, NRM, NSD2, NSMCE4A, NUCB2, NUCKS1, NUCLEOLIN, NUDC, NUDCD2, NUDT1, NUDT21, NUDT5, NUDT8, NUF2, NUP107, NUP37, NUP50, NUP93, NUSAP1, NUTF2, OIP5, OLA1, ORC1, ORC6, OSTC, P4HB, PA2G4, PABPN1, PAFAH1B3, PAICS, PAQR4, PARK7, PARP1, PARPBP, PBK, PBRM1, PBXIP1, PCBP1, PCBP2, PCLAF, PCNA, PCNT, PDCD1, PDCD5, PDIA6, PDLIM7, PFDN5, PFKP, PFN1, PGAM1, PGK1, PGP, PHB1, PHB2, PHF1, PHF19, PHF5A, PHGDH, PHIP, PIF1, PIK3IP1, PIMREG, PIN1, PKM, PKMYT1, PLAAT4, PLK1, PLK4, PLP2, PMAIP1, PMF1, PMVK, PNRC1, POC1A, POLA2, POLD1, POLD2, POLD3, POLE2, POLQ, POLR2E, POLR2G, POLR2H, POLR2K, POLR3K, POMP, POP7, PPA1, PPDPF, PPIA, PPIB, PPIF, PPIG, PPIH, PPM1G, PPP1CA, PPP1CC, PPP1R14B, PPP1R15A, PPP2CA, PPP4C, PPP6R1, PRC1, PRDX2, PRDX3, PRDX5, PRDX6, PRELID1, PRIM1, PRKDC, PRPF19, PRPF40A, PRPSAP1, PRR11, PSAT1, PSIP1, PSMA1, PSMA2, PSMA3, PSMA4, PSMA5, PSMA6, PSMA7, PSMB1, PSMB10, PSMB2, PSMB3, PSMB6, PSMB7, PSMB8, PSMB9, PSMC3, PSMC5, PSMD1, PSMD11, PSMD13, PSMD14, PSMD2, PSMD7, PSMD8, PSMD9, PSME2, PSMG2, PSRC1, PTBP1, PTGDR, PTGES3, PTMA, PTMS, PTPN6, PTPRC, PTTG1, PUF60, PXMP2, PYCARD, RAB1B, RAB27A, RAB5IF, RAB8A, RABL6, RAC1, RAC2, RACGAP1, RAD21, RAD23A, RAD51, RAD51AP1, RAD51C, RAD54L, RALY, RAN, RANBP1, RANGAP1, RAVER1, RBBP4, RBBP7, RBBP8, RBL1, RBM17, RBM3, RBM42, RBMX, RBX1, RCC1, RCC2, RECQL, REEP4, RER1, RFC1, RFC2, RFC3, RFC4, RFC5, RGCC, RGS1, RHEB, RHOA, RIF1, RMI2, RNASEH2A, RNASEH2B, RNASEH2C, RNASEK, RNPS1, ROCK1, RPA1, RPA2, RPA3, RPL10, RPL11, RPL12, RPL13, RPL13A, RPL14, RPL17, RPL18A, RPL19, RPL21, RPL22, RPL24, RPL26, RPL26L1, RPL28, RPL29, RPL3, RPL30, RPL32, RPL34, RPL35A, RPL36, RPL36A, RPL36AL, RPL37, RPL38, RPL39, RPL39L, RPL41, RPL5, RPL6, RPL7A, RPL8, RPL9, RPLP0, RPLP2, RPS10, RPS12, RPS13, RPS14, RPS15, RPS15A, RPS17, RPS18, RPS19, RPS20, RPS21, RPS23, RPS24, RPS25, RPS27, RPS27A, RPS28, RPS29, RPS3, RPS3A, RPS4X, RPS4Y1, RPS7, RPS8, RPSA, RRM1, RRM2, RRP7A, RTF2, RTN3, RTRAF, RUVBL2, SAC3D1, SACK1D, SAE1, SAMD1, SAPCD2, SARAF, SARNP, SASS6, SCCPDH, SCLT1, SDF2L1, SEC11A, SELENOH, SELENOM, SEM1, SEPTIN11, SEPTIN6, SEPTIN7, SERBP1, SET, SF3A2, SF3B2, SF3B3, SF3B4, SF3B6, SFPQ, SFXN1, SGO1, SGO2, SH2D1A, SH3GLB2, SHCBP1, SHMT2, SIRPG, SIVA1, SKA1, SKA2, SKA3, SLBP, SLC25A1, SLC25A11, SLC25A3, SLC25A5, SLC29A1, SLC2A3, SLC2A4RG, SLC35D2, SLC43A3, SMARCB1, SMC1A, SMC2, SMC3, SMC4, SMS, SNRNP25, SNRNP40, SNRNP70, SNRPA, SNRPA1, SNRPB, SNRPC, SNRPD1, SNRPD2, SNRPE, SNRPF, SNRPG, SNRPN, SNX10, SNX5, SOCS1, SPAG5, SPATS2L, SPC24, SPC25, SQSTM1, SRGN, SRM, SRP9, SRPK1, SRRM1, SRSF1, SRSF10, SRSF2, SRSF3, SRSF4, SRSF9, SSBP1, SSNA1, SSRP1, STIL, STIP1, STMN1, STOML2, STX11, SUB1, SUCLG1, SUMO1, SUMO2, SUMO3, SUPT16H, SUZ12, SYNC, SYNCRIP, TACC3, TAF15, TALDO1, TAP1, TBC1D10B, TCEA1, TCERG1, TCF19, TCP1, TEDC1, TESC, TEX30, TFDP1, THOC3, THOC6, THRAP3, TIMELESS, TIMM10, TIMM23, TIMP1, TIPRL, TK1, TKT, TLN1, TMEM106C, TMEM107, TMEM109, TMEM14C, TMEM160, TMEM18, TMEM238, TMEM97, TMPO, TMSB4X, TMUB1, TMX1, TNFRSF9, TNFSF9, TOMM40, TOMM5, TOMM6, TOMM7, TOP2A, TOPBP1, TOR3A, TOX, TPGS2, TPI1, TPM3, TPM4, TPR, TPRKB, TPT1, TPX2, TRAPPC1, TRAPPC2L, TRIM28, TRIM59, TRNAU1AP, TROAP, TSC22D3, TSEN15, TTF2, TTK, TTR, TUBA1B, TUBA1C, TUBB, TUBB4B, TUBG1, TWF2, TXN, TXN2, TXNDC17, TXNIP, TXNL4A, TYMS, U2AF2, UBA2, UBALD2, UBB, UBC, UBE2A, UBE2C, UBE2D2, UBE2I, UBE2L3, UBE2L6, UBE2N, UBE2S, UBE2T, UBXN4, UCHL5, UFD1, UHRF1, UNG, UQCC2, UQCR10, UQCRC1, UQCRFS1, UQCRH, UQCRQ, USP1, USP48, VBP1, VDAC1, VDAC2, VDAC3, VIM, VOPP1, VPS25, VPS29, VRK1, VTN, WDHD1, WDR1, WDR54, WDR76, WEE1, XCL1, XPO1, XRCC5, XRCC6, YBX1, YEATS4, YIF1B, YPEL3, YPEL5, YWHAB, YWHAE, YWHAH, YWHAQ, ZCRB1, ZDHHC12, ZFP36, ZFP36L2, ZFP91, ZNF207, ZNF367, ZNF683, ZNF706, ZWILCH, ZWINT, ZYX

Column: 12276_2024_1259_MOESM2_ESM.xlsx-HCC_main-MAIT
Genes (464): ABCB1, ABHD17A, ABI3, ABRACL, ACP5, ADGRG1, AKAP13, AMBP, AOAH, APBB1IP, APMAP, APOA2, APOBEC3C, APOBEC3G, APOC2, APOC3, APOE, APOL3, AQP3, AREG, ARHGAP25, ARHGAP9, ARID4B, ARID5B, ARL4A, ARL6IP1, ARL6IP5, ARPC2, ARPC4, ARPC5, ARPC5L, ASB2, ASXL2, ATF3, ATP5IF1, ATP8A1, BATF, BCL2, BHLHE40, BLOC1S1, BST2, BTG1, BTG2, BTN3A2, BUB3, BZW1, C12orf75, CA2, CALM3, CALR, CAMK4, CAPG, CCDC107, CCL20, CCL3, CCL4, CCL4L2, CCL5, CCNG2, CCR6, CD160, CD27, CD28, CD38, CD3D, CD3G, CD40LG, CD55, CD63, CD69, CD7, CD74, CD81, CD83, CD84, CD8A, CD8B, CD99, CDKN1A, CEBPB, CEBPD, CEMIP2, CERK, CHST12, CISH, CITED2, CLEC2D, CLIC3, CLTA, CLU, CMTM7, CNPY3, CORO1B, COTL1, CPNE7, CRTAM, CSK, CST3, CST7, CTLA4, CTSA, CTSC, CTSD, CTSH, CTSZ, CXCR3, CXCR4, CYBA, DDIT3, DDIT4, DENND2D, DGKZ, DOK2, DPP4, DTHD1, DUSP1, DUSP4, DYNLL1, DYNLT3, EEF1A1, EEF1B2, EEF1G, EEF2, EGR1, EOMES, ERN1, EVI2B, F2R, FABP5, FAM241A, FAM3C, FASLG, FCMR, FCRL6, FGFBP2, FKBP11, FLT3LG, FOS, FOSB, FOSL2, FTL, FUS, FYB1, FYN, G3BP2, GABARAPL1, GADD45B, GAPDH, GBP2, GEM, GFOD1, GIMAP4, GIMAP5, GIMAP7, GLRX, GNLY, GPR137B, GPR171, GPR174, GPR183, GPR35, GPR65, GSTP1, GYG1, GZMA, GZMB, GZMH, GZMK, GZMM, H2AZ1, HCST, HLA-DMA, HLA-DPA1, HLA-DPB1, HLA-DQA1, HLA-DQA2, HLA-DQB1, HLA-DRA, HLA-DRB1, HLA-DRB5, HLA-E, HMGB1, HMGB2, HMGN2, HOPX, HPGD, HSP90AA1, HSPA1A, HSPA1B, HSPA8, HSPD1, HSPH1, ICAM1, ICOS, ID3, IDH2, IER3, IER5, IFI16, IFI44, IFI6, IFNG, IFNGR1, IFT25, IKZF2, IKZF3, IL10RA, IL18R1, IL18RAP, IL23A, IL23R, IL2RB, IL4I1, IL7R, IRF9, ITGA4, ITGAL, ITGB1, ITGB2, ITM2A, JAML, JPT1, JUN, JUNB, KIF5C, KLF2, KLRB1, KLRC4, KLRD1, KLRG1, KLRK1, KPNA2, LAG3, LAT, LFNG, LGALS1, LGALS3, LIME1, LIMS1, LITAF, LMNA, LPXN, LSP1, LST1, LTA, LTB, LTK, LY6E, LYST, MAPRE2, MDH2, ME1, MED15, METRNL, MGAT4A, MT1E, MYADM, MYBL1, MYC, NCOR2, NCR3, NDUFA12, NDUFC1, NEU1, NFATC2, NFKB1, NFKBIA, NFKBIZ, NHERF1, NINJ1, NKG7, NR1D1, NR4A1, NR4A2, NT5C, OASL, OAZ1, ODF2L, OGT, OSTF1, OTUB1, OXNAD1, PABPC1, PARK7, PBXIP1, PCED1B, PDCD1, PDCD4, PDE4D, PECAM1, PER1, PERP, PFKFB3, PGAM1, PHACTR2, PHLDA1, PIK3R1, PLAAT3, PLAAT4, PLCB1, PLEK, PLEKHF1, PLP2, PNP, PPM1G, PPP1R15A, PPP1R2, PRKCH, PRNP, PRR5, PSAP, PSMB10, PSMB9, PTGER2, PTPN6, PTPN7, PTPRC, PTTG1, PYCARD, PYHIN1, RAB1B, RAB27A, RAB37, RASSF1, RBL2, RBP4, RCAN3, RELB, RESF1, RGS1, RHBDD2, RHOB, RHOH, RILPL2, RNF19A, RNF213, RORA, RORC, RPL10, RPL10A, RPL13, RPL17, RPL18, RPL18A, RPL19, RPL22, RPL28, RPL3, RPL32, RPL34, RPL4, RPL5, RPL8, RPLP0, RPLP1, RPS12, RPS13, RPS18, RPS2, RPS26, RPS27A, RPS3A, RPS4X, RPS5, RPS6, RPS6KA3, RPS8, RPSA, RSRC2, RUNX2, S100A4, S100A6, SAMD3, SAMSN1, SATB1, SCAMP2, SEM1, SERP1, SERPINB1, SESN1, SFMBT2, SH2D1A, SH3KBP1, SHISA5, SIRPG, SIT1, SLA, SLAMF1, SLAMF6, SLAMF7, SLC2A3, SLC2A4RG, SLC4A10, SLF1, SMC4, SNAP47, SOD1, SON, SORBS3, SPOCK2, SPON2, SPRY1, SRP14, SRRT, STAT1, STAT3, STK4, STMN1, STN1, STX11, SUB1, SUMO2, SYNE1, SYTL3, TBC1D10C, TBX21, TC2N, TCF7, TECR, TESC, TGFB1, TIFA, TIGIT, TLE1, TMEM123, TMIGD2, TNF, TNFAIP3, TNFRSF1B, TNFRSF25, TNFRSF9, TNFSF13B, TNFSF14, TNFSF9, TOX, TOX2, TPD52, TPST2, TPT1, TRADD, TRAF5, TRMT112, TSPAN15, TTC39C, TUBA1B, TUBA4A, UBE2F, UCP2, UQCRQ, VIM, WNK1, XCL1, XCL2, YBX3, YWHAH, YWHAQ, ZBTB16, ZBTB38, ZC3H12A, ZEB2, ZFP36, ZFP36L2, ZNF331, ZNF683

Column: 12276_2024_1259_MOESM2_ESM.xlsx-HCC_main-NK_gd-like_T_cell
Genes (222): ABCB1, ADAM8, ADGRG1, AGTRAP, AHSG, AMBP, ANXA1, AOAH, APOA1, APOB, ARID5B, ARL4C, ARL6IP1, ASB2, AUTS2, BCAS2, BCL11B, C12orf57, C3, CAPG, CAPN12, CASK, CCDC50, CCL5, CD160, CD2, CD244, CD27, CD28, CD300A, CD5, CD6, CD63, CD7, CD74, CD82, CD8B, CD9, CDIP1, CHCHD10, CISH, CKLF, CLIC1, COTL1, CREM, CTLA4, CTSA, CTSB, CTSW, CXCR3, CXCR4, CYRIA, DDIT4, DENND2D, DGKD, DHRS7, DNTTIP2, DUSP4, DUSP5, EVI2A, EVL, FABP5, FCER1G, FCRL6, FGB, FGFBP2, FGG, FN1, FTH1, GBP1, GEM, GIMAP7, GLIPR2, GLUL, GMFG, GNLY, GNPTAB, GPR183, GSTP1, GZMK, HCST, HLA-DMA, HLA-DPA1, HLA-DPB1, HLA-DQA1, HLA-DQA2, HLA-DQB1, HLA-DRA, HLA-DRB1, HLA-DRB5, HNRNPLL, HOPX, HSPA1A, HSPA6, HSPB1, ICOS, IFITM1, IFITM2, IKZF2, IKZF3, IL2RB, IL32, IL7R, ITGB1, ITM2A, JAML, KIR2DL1, KIR2DL3, KIR2DL4, KIR3DL2, KLF2, KLF6, KLRB1, KLRC1, KLRC2, KLRC3, KLRC4, KLRD1, KLRK1, LAG3, LAT, LAT2, LEF1, LGALS1, LGALS3, LIMD2, LIMS1, LSR, LYST, MAF, MAPK1, MATK, MCUB, MDFIC, MS4A1, MT-ND2, MT-ND4, MT-ND5, MT1E, MT1X, MT2A, MYL12A, MZB1, NCR3, NFATC2, NUCB2, NUDT14, P2RY8, PABPC1, PAG1, PARP8, PCED1B, PDCD1, PGK1, PHLDA1, PIK3AP1, PIK3R1, PIM1, PIM3, PKM, PLAAT3, PLCG2, PLEK, PLK3, PRDM1, PTGDR, PTGER2, RARRES2, RBP4, RBPJ, RGS1, RGS2, RHOC, RILPL2, RIN3, RIPOR2, RPLP0, RRAS2, SCML4, SELENOP, SELPLG, SERPINB6, SGK1, SH2D1A, SIRPG, SIT1, SLA, SNX9, SPECC1, SPOCK2, SPRY2, SRRT, STOM, SYNE1, SYNGR1, TAGAP, TAGLN2, TCF7, TF, TGFB1, THEMIS, TIGIT, TLE5, TMSB4X, TNFAIP3, TNFRSF14, TNFRSF1B, TNFRSF9, TNFSF14, TNFSF9, TOB1, TOX, TOX2, TPI1, TYROBP, VAMP8, VIM, XBP1, XCL1, XCL2, ZFP36L2, ZNF683
